Paper: PMC9004124
Gene lists read by software from the paper's tables and supplementary files (Rummagene). Names were converted to human gene symbols, whatever the organism studied; row order is not kept.

Column: 12885_2022_Article_9442.nxml--Subunit
Caption: positive correlation with the infiltration level of macrophage cell, CD4+T cell and neutrophil. Table **2**  Correlation between B4GALT5 expression and immune cell infiltration level on TCGA samplesCD8ACD8BCD3DCD3ECD2CD19CD79ACD86CD115NOS2IRF5PTGS2CD163VSIG4MS4A4ACD66bCD11bCCR7KIR2DL1KIR2DL3KIR2DL4KIR3DL1KIR3DL2KIR3DL3KIR2DS4TBX21STAT4STAT1IFNGTNFGATA3STAT6STAT5AIL13
Genes (33): CCR7 CD163 CD19 CD2 CD3D CD3E CD79A CD86 CD8A CD8B CEACAM8 CSF1R GATA3 IFNG IL13 IRF5 KIR2DL1 KIR2DL3 KIR2DL4 KIR2DS4 KIR3DL1 KIR3DL2 KIR3DL3 MS4A4A NOS2 PTGS2 STAT1 STAT4 STAT5A STAT6 TBX21 TNF VSIG4
